Paper: PMC6937852
Gene lists read by software from the paper's tables and supplementary files (Rummagene). Names were converted to human gene symbols, whatever the organism studied; row order is not kept.

Column: 12859_2019_Article_3323.nxml--TF
Caption: promoter mutations was discovered, mainly in two hotspot C > T mutations at position 1**2**  TERT regulators of melanoma samples with (mut) and without (wt) TERT promoter mutationHMGA2HIF.1RUNX2TAL1ESR2AP-2MITFWT1SMAD3TFAP2DPAX8GRHL2TP53TCF7MZF1TFAP2CNR2F2
Genes (9): AR, BATF, E2F2, E2F4, MXI1, PAX5, PAX8, SMARCB1, TAF1

Column: 12859_2019_Article_3323.nxml--Regulators_in_mut
Genes (11): AR, BCL11A, E2F1, E2F2, ETS1, JUND, MAZ, MYB, REST, SMARCB1, TAF1

Column: 12859_2019_Article_3323.nxml--Regulators_in_wt
Genes (16): ESR2, GRHL2, HMGA2, MITF, MZF1, NR2F2, PAX8, RUNX2, SMAD3, TAL1, TCF7, TFAP2A, TFAP2C, TFAP2D, TP53, WT1
